Source: Rummagene, which extracts columns of genes from supplementary tables. Genes are given as human symbols even where the study used another organism, and not in the table's order.

Genes (6): A4GALT HCAR1 HK1 HK2 MCTS1 PDP1
Column: fendo-11-556380.nxml--Gene
Caption: detailed expression results for each gene are summarized in Table 2 for the hippocampus, **Table 3**  Genes expression in Cortex of sham and mTBI miceHK1PFKPKPDHGlut-1Glut-3MCT-1MCT-2HK2GPR81

Paper: PMC7531511
